Source: Rummagene, which extracts columns of genes from supplementary tables. Genes are given as human symbols even where the study used another organism, and not in the table's order.

Genes (10): TGFB2 MYH11 COL3A1 SMAD3 EFEMP2 MYLK FBN1 TGFBR1 ACTA2 TGFBR2
Column: 439_2015_Article_1567.pdf-10-Gene_variants

Paper: PMC4495250
